Gene lists read by software from the paper's tables and supplementary files (Rummagene). Names were converted to human gene symbols, whatever the organism studied; row order is not kept.

Genes (32): FCGR1A, LCP2, IL2RG, IL1B, PRF1, ITGA4, TAP1, IL7R, ITGB2, IRF1, HCK, IKZF1, PTPRC, LYN, ICAM1, CYBB, STAT4, CD247, GZMB, BID, IFIT2, STAT1, TLR2, B2M, ATP5F1B, KLRD1, CSF2RB, ITGAL, CASP1, IL2RB, IRF8, CD8A
Column: Table_1.docx-0-Table_S1_Nodes_and_topological_parameters_of_the_IPP_network
Caption: BC≥100 in the topological analysis of the PPI network, presenting a high connection ( **Table S1**)  Click here for additional data file

Genes (33): WIPF1, PIK3CG, INPP5D, CIITA, TAP2, TLR4, STING1, NCF1, SERPINB9, IL15, LY86, CD86, SP110, PSMB8, PYCARD, BIRC3, LGALS9, PSMB10, PRKCB, GBP2, IFI16, IDO1, PSMB9, SRGN, S100A4, TLR8, AIM2, XAF1, LCP1, STK4, BCL2A1, NCF2, LY96
Column: Table_1.docx-0-Table_S1_Nodes_and_topological_parameters_of_the_IPP_network_4
Caption: BC≥100 in the topological analysis of the PPI network, presenting a high connection ( **Table S1**)  Click here for additional data file

Genes (32): ANXA1, RASSF5, ITGAX, TLR7, FGR, PIK3R5, TYROBP, SLA, IFI27, FYB1, ELMO1, FCGR2A, PLEK, CLEC7A, ISG20, CARD8, CXCL10, ITGAM, CTSS, MARCHF1, WARS1, CSF1R, IL15RA, KLRC3, RUNX3, CXCL9, TSNAX, CARD16, CXCL11, PMAIP1, VWF, CASP4
Column: Table_1.docx-0-Table_S1_Nodes_and_topological_parameters_of_the_IPP_network_8
Caption: BC≥100 in the topological analysis of the PPI network, presenting a high connection ( **Table S1**)  Click here for additional data file

Genes (11): TCF3, IRF1, MYC, USF1, IRF8, TF, SOX2, SPI1, KLF4, RUNX1, RELA
Column: Table_5.docx-0-Table_S5_Transcription_factors_associated_with_differentially_expressed_genes_in_the_AMR_group
Caption: Click here for additional data file

Genes (40): GMFG, FYB1, KCNJ2, CST7, DAPP1, KLF4, EVI2A, PILRA, SERPINB9, DHRS11, PLEKHO1, PIK3R5, CD300A, RCSD1, PIK3AP1, CIITA, SPRING1, GRK5, DPYD, MCUB, ADCY7, HCST, TAGAP, RTN1, DUSP5, CD160, BTN3A1, RUNX3, CARD8, CRTAM, LILRB2, CD53, RASSF5, FGR, GPR171, PRKCB, DDB2, CSTPP1, FCN1, IFI27
Column: fimmu-12-800968.nxml--A_over-expressed_genes_in_the_AMR_group_n_340
Caption: DEGs in the AMR group. The complete list of DEGs obtained is shown in **Table 2**  Total common DEGs in the AMR group in the four cohorts analyzedHCLS1UBE2L6CRLF3VAMP5ELK3TAP1PELI1PSMB9ISG20CXorf36IL2RBPLEKADGRE1PLEKHO2HLA-DOACSF2RBAPOBEC3GTNFRSF9TSNAX-DISC1NOS3TNFRSF1BTHEMIS2BIRC3CXCL11TNPO2VAPB

Genes (39): TNFAIP3, LST1, MRC1, SIGLEC16, EOMES, HADHB, ADGRE2, ANKRD22, STAT1, SLA, APOL1, CSTA, ARHGAP25, EPSTI1, ITGB2, GIMAP6, GNG2, APOBEC3A, IL18RAP, IL15RA, TRANK1, PRF1, MNMIP1, CASP1, FLI1, SECTM1, CRABP2, IFI16, CD8A, GBP4, RGS18, CYRIA, B2M, HCK, NFKBIZ, CD86, MALL, PSMB8, XAF1
Column: fimmu-12-800968.nxml--Unnamed_1

Genes (38): ANKRD44, LILRA1, FXYD5, FCGR2A, BCL2A1, MYBL1, PTDSS2, SAMHD1, TNFRSF25, GIMAP4, STK10, OAS2, GIMAP1-GIMAP5, PTGER4, XCL1, GZMB, STARD4, ARHGDIB, TAP2, ADGRE5, GNLY, NFE2L3, SELPLG, NR0B2, CLEC7A, EBI3, SP110, HLA-DPB1, BTN2A2, IDO1, FGD2, NCKAP1L, EMP3, TLR7, HHEX, CARD16, EFHD2, PTPRC
Column: fimmu-12-800968.nxml--Unnamed_2

Genes (40): EPB41L1, RAPGEF5, PDCD1LG2, GBP5, ELMO1, ITGAX, PATL2, ENTPD1, ACADS, WIPF1, P2RX7, CD247, CYTIP, SLAMF7, SLFN11, KLRC4-KLRK1, TLR2, ATP5F1B, CASP4, MLKL, CX3CR1, PMAIP1, CXCL10, HLA-DOB, SH2D1B, PRKCH, LCP2, IL1B, ARPC1B, CYBB, LYZ, POFUT4, IL10RA, ST3GAL5, SLC15A3, FCER1G, CELF2, LCP1, RARRES1, MPEG1
Column: fimmu-12-800968.nxml--Unnamed_3

Genes (40): ALOX5, ACTR2, BTN3A2, CLEC2B, SAMD3, PTPRE, CDH13, KLRB1, NCF2, ATP8B2, HOPX, NECAP2, DNAJC6, APOL6, LY86, IRF1, ARHGAP30, TYMP, PYCARD, TGM2, GIMAP8, IL2RG, PTGDR, FCRL3, CD55, BID, ANXA1, IL12RB1, TEF, C3AR1, IKZF1, STAT4, LY96, GRK3, C1orf162, TRIM22, ZCCHC14, LDLRAD4, RNASE6, ITGAL
Column: fimmu-12-800968.nxml--Unnamed_4

Genes (41): WARS1, FAR2, MNDA, HCAR3, STX11, SLC25A39, NKG7, VEGFC, PARP14, ACSL5, ANKRD9, RAB31, HLA-DMB, IFIT2, BMAL2, LYST, THBD, TMC8, FCHSD2, SFMBT2, BATF3, HLA-DPA1, VWF, AIF1, SELE, MAP3K8, IRAK3, P2RY12, PLA1A, TMED4, SAMD9L, CTSS, GBP2, NCF2, SLAMF8, LILRA2, TLR8, PYHIN1, SRGN, CCSAP, ACKR4
Column: fimmu-12-800968.nxml--Unnamed_5

Genes (41): PSTPIP2, BST2, TMEM71, MARCKS, FMNL3, CCL8, KLRC3, KLRF1, CMTM4, PIK3CG, SH2B3, ALDH3A2, CORO1A, NCF2, GIMAP7, STING1, PRR11, ADA, ACKR1, MICB, GPR65, LAYN, S100A4, CXCL9, GIMAP2, ICAM1, PRR5L, TYROBP, TMEM161A, CALHM6, TNFSF13B, STK4, LYN, LGALS9, P2RY13, PECAM1, ARHGAP9, ITGA4, GZMA, C1QB, CD5L
Column: fimmu-12-800968.nxml--Unnamed_6

Genes (41): AIM2, CD274, RAB27A, POLDIP2, MYO1F, FGFBP2, CLEC4A, KLRD1, CHN1, SLC25A23, RNASET2, TIPE2, CLIC2, HLA-DMA, APOBEC3C, CD69, PSMB10, VSIR, SIGLEC10, CLEC12A, TM6SF1, IRF8, TIGD5, IL7R, MYO1G, PLAC8, CSF1R, TLR4, CD300LF, SLFN5, RTP4, PTAFR, GGTA1, GLIPR1, RGS10, CFP, MFNG, CD48, APOL3, RNF125, INPP5D
Column: fimmu-12-800968.nxml--Unnamed_7

Genes (25): ELK3, TNFRSF1B, BIRC3, IL2RB, THEMIS2, PSMB9, APOBEC3G, TAP1, PLEKHO2, VAPB, UBE2L6, HLA-DOA, ISG20, PELI1, CSF2RB, VAMP5, CXCL11, TNFRSF9, NOS3, ADGRE1, DIPK2B, PLEK, HCLS1, CRLF3, TNPO2
Column: fimmu-12-800968.nxml--Unnamed_8

Paper: PMC8714745
